Source: Rummagene, which extracts columns of genes from supplementary tables. Genes are given as human symbols even where the study used another organism, and not in the table's order.

Genes (9): C2, MT-ATP6, MT-ATP8, MT-ND1, MT-ND2, MT-ND3, MT-ND4, MT-ND4L, MT-ND5
Column: mv-v19-220.nxml--Locus
Caption: total of 195 nucleotide variations (Appendix 1) in PCG patients and 58 in controls (**Table 2**)  Mitochondrial DNA variations in controlsND1ND2ND3ND4LND4ND5CYBCO1CO2ATP8ATP6

Genes (6): MT-ND1, MT-ND2, MT-ND3, MT-ND4, MT-ND4L, MT-ND5
Column: mv-v19-220.pdf-3-Locus

Paper: PMC3566903
